Paper: PMC12237106
Gene lists read by software from the paper's tables and supplementary files (Rummagene). Names were converted to human gene symbols, whatever the organism studied; row order is not kept.

Column: jhype-43-1423.nxml-TABLE_2-Primer
Genes (22): CYBB, ITPR1, ITPR2, ITPR3, NOS3, NOX1, NOX4, SOD1, SOD2, SOD3, TRPA1, TRPC1, TRPC3, TRPC4, TRPC5, TRPC6, TRPC7, TRPM2, TRPV1, TRPV2, TRPV3, TRPV4
